Paper: PMC5932610
Source: Rummagene, which extracts columns of genes from supplementary tables. Genes are given as human symbols even where the study used another organism, and not in the table's order.

Column: supp_gr.229757.117_Supplemental_Table_S1.docx-0-Gene
Caption: Supplemental Material
Genes (10): C4BPB, CD55, MAT2A, MYC, MYL6, NF1, NUP133, PCBP2, PTBP2, TENT2

Column: supp_gr.229757.117_Supplemental_Table_S5.docx-0-Group
Caption: Supplemental Material
Genes (5): CEBPD, FUBP1, HNRNPC, MBNL1, PTBP1

Column: supp_gr.229757.117_Supplemental_Table_S8.docx-0-Target_gene
Caption: Supplemental Material
Genes (12): CELF6, ELAVL1, FUBP1, KHDRBS1, MBNL1, PCBP1, PTBP1, PTBP2, RBM24, RBM41, SNRPA, U2AF2

Column: supp_gr.229757.117_Supplemental_Table_S2.xlsx-Sheet1-Unnamed_4
Caption: Supplemental Material
Genes (9): C4BPB, CD55, MAT2A, MYC, MYL6, NF1, PCBP2, PTBP2, TENT2
